Paper: PMC11647326
Gene lists read by software from the paper's tables and supplementary files (Rummagene). Names were converted to human gene symbols, whatever the organism studied; row order is not kept.

Column: bmjopen-14-12.nxml-Table_1-Highest_UK_clinical_grade_completed
Genes (5): MMP11, SDCBP, ST7, DENND2B, CRYBG1
